Source: Rummagene, which extracts columns of genes from supplementary tables. Genes are given as human symbols even where the study used another organism, and not in the table's order.

Genes (6): GAPDH, GNE, IFIT1, ISG15, MX1, RIGI
Column: spectrum.01643-23.nxml--Gene_name
Caption: positive of GNE-KO-G62 and GNE-KO-G64 was significantly lower than that of WT A549 cells (**Fig. S1**)  spectrum.01643-23-s0001.pdfIFA results  Click here for additional data file

Paper: PMC10715076
